Paper: PMC12081637
Gene lists read by software from the paper's tables and supplementary files (Rummagene). Names were converted to human gene symbols, whatever the organism studied; row order is not kept.

Column: 41467_2025_59822_MOESM1_ESM.pdf-48-S100B
Genes (38): TRIM31, FGFR1, SOX10, KLK11, VIL1, ACTG2, GRAMD1B, SLC24A5, PLP1, PHGR1, UGT1A10, TYR, FN1, PKDCC, PMEL, TNFRSF19, SPRR2D, UGT1A8, PTPRZ1, HLA-DPA1, TM4SF4, VIM, LGALS4, MMP1, KRT20, CD96, CYP3A5, BMP4, COL9A3, S100A1, THBS2, SPINK1, UPK3B, HMCN1, IGFBP5, SNCG, ANXA13, SMIM22

Column: 41467_2025_59822_MOESM1_ESM.pdf-48-POSTN
Genes (39): FN1, MYO6, PRAC1, PLA2G2A, KLK2, DIO1, MYL9, AR, KLK3, PEG3, FOXA1, MAB21L1, CCND2, DLX2, SERPINF1, ARHGAP28, RGS1, ALOX15, CARD16, IFIT1, NCAM2, MEOX2, PLEKHB1, LCP1, HOXB13, RSU1, NETO1, GRIA4, KLK4, FOLH1, DDC, KRT8, OTOA, SPON2, OLFML1, MYEOV, MMP10, SYT4, SERPING1

Column: 41467_2025_59822_MOESM1_ESM.pdf-48-GTSF1
Genes (39): TACSTD2, ADAMTSL1, TIE1, GSTM3, IFI16, FGF5, PSG11, PTX3, FGF19, APOC1, KITLG, MAGEB2, AREG, NPTX1, AKAP12, GPAT2, IL1A, FN1, ADAMTS6, VSNL1, COXFA4L3, EREG, THY1, COL5A1, C6orf58, BMP4, BGN, HAS3, TM4SF18, PSG4, SERPINB2, FGF2, AMIGO2, PCDH7, KRTAP2-3, CLDN11, VIM, TNFRSF6B, MYEOV

Column: 41467_2025_59822_MOESM1_ESM.pdf-48-POSTN_1
Genes (36): GSTM1, HLA-DRA, IL32, CPS1, RGS2, ALDH3A1, CDH11, S100A4, COL1A2, HPGDS, TIMP3, FAP, TNFRSF11B, AKR1C1, LTBP1, A2M, COL5A1, TBXT, C3orf49, ELF3, SLC16A6, FAM20C, AKR1B10, MAGEA1, MT1A, PCDH7, CD74, ECM1, LYPD6B, MMP2, NID2, MAGEB2, FN1, XAGE1B, DCN, HLA-DPA1

Column: 41467_2025_59822_MOESM1_ESM.pdf-49-PRSS2
Genes (19): HABP2, NTS, ANXA10, SNAP29, CDH26, CEACAM6, MSMB, FN1, TFF1, AKR1B10, ACE2, ZNF74, PRSS1, CLCA1, APOC1, SCARF2, SPINK1, ANKRD1, PKDCC

Column: 41467_2025_59822_MOESM1_ESM.pdf-49-POSTN
Genes (19): SFRP2, STC1, MFAP4, COL7A1, SERPINF1, FN1, SPANXC, SCG5, STRA6, KRT8, DCN, THY1, FMO3, FAM20C, COL1A2, MMP2, VIPR1, VIM, COL6A1

Column: 41467_2025_59822_MOESM1_ESM.pdf-49-FN1
Genes (19): BIRC7, AMIGO2, MLANA, DCT, MITF, S100B, HMCN1, CA14, SLC24A5, SLC16A6, KRT8, TYRP1, S100A1, MBP, PMEL, A2M, TYR, VIM, EDNRB

Column: 41467_2025_59822_MOESM1_ESM.pdf-49-KRT13
Genes (19): NPIPA8, SLC7A7, MALL, FGF19, WNT11, SLC1A3, HMCN1, KLK6, UPK2, TRIM31, GPX3, KLK11, BMP4, ELF3, VIL1, ZNF185, KRT8, KRT23, ANKRD1

Column: 41467_2025_59822_MOESM1_ESM.pdf-50-SERPINA6
Genes (19): SLC40A1, IFI16, VIM, SATB1, ELAPOR1, NHERF1, CLIC3, ATP2A3, MB, LURAP1L, BFSP2, ELF5, MGP, PIP, TFPI2, PRLR, BNIPL, MUC1, UPK3B

Column: 41467_2025_59822_MOESM1_ESM.pdf-50-SERPINA3
Genes (19): S100A1, FCGR2A, MLANA, BCHE, IL1RAP, SERPINE2, IFI16, PMP2, PLP1, DNAH9, HLA-DQB1, CT45A10, ITGB3, S100B, HMCN1, SLC24A5, TYR, SERPINF1, IL13RA2

Column: 41467_2025_59822_MOESM1_ESM.pdf-50-XBP1
Genes (19): PRODH, PGR, TFF1, ATP2A3, PYDC1, ADIRF, CREB3L4, ALDH3B2, PRR15L, SMIM22, VTCN1, S100A9, MUCL1, MUC1, MAB21L4, TFAP2B, MB, TMEM191B, ELF3

Column: 41467_2025_59822_MOESM5_ESM.xlsx-aviv_2018_result-names; 41467_2025_59822_MOESM5_ESM.xlsx-AMCM_result-Unnamed_0; 41467_2025_59822_MOESM9_ESM.xlsx-Supplementary_Figure_17-Gene_list
Genes (20): SPRR2D, MMP1, CD96, TYR, PLP1, SLC24A5, COL9A3, SOX10, IGFBP5, FN1, PMEL, GRAMD1B, HLA-DPA1, HMCN1, S100A1, THBS2, PTPRZ1, ACTG2, TNFRSF19, S100B

Column: 41467_2025_59822_MOESM9_ESM.xlsx-Figure_3b-Gene_list
Genes (20): PRR15L, IL32, CDH11, POSTN, S100A1, CLIC3, STC1, VIPR1, IFI16, ELF3, FN1, SULF2, IGFBP5, SPON2, VIM, KLK11, BMP4, HMCN1, TFPI2, FCGRT
